Paper: PMC5836952
Gene lists read by software from the paper's tables and supplementary files (Rummagene). Names were converted to human gene symbols, whatever the organism studied; row order is not kept.

Column: PROS-78-128-s002.xlsx-up_Botox_MPG_Terms_with_Genes-Gene_Symbol
Caption: Supporting Table S2  Click here for additional data file
Genes (347): VWCE, WDHD1, LMO2, SLC22A13, GPC1, TNFSF4, LHX1, GLS, CAV1, LCOR, MAU2, RBM8A, MCF2L, THAP12, FAM171A1, LMO7, DOCK4, FKBP14, RFFL, PIP4P1, OSBP2, SLC12A9, ZFP64, CCL25, DENND4C, CNTNAP4, GPAT4, CD109, C17orf78, HIBADH, RHOF, MAN1A1, DISP1, HMBS, TEAD3, IRF4, TSPAN1, CEMP1, PAFAH1B2, EIF3J, TANC1, RASAL1, RCOR1, ROR2, PDE7A, NUBPL, RB1, SPARC, TMEM14A, EPHA8, CLEC4C, LTB4R2, GYPB, TFAM, NUS1, UBE2Q2, SNX22, COL1A2, AMT, NIPAL3, HEPH, QKI, PBX1, DCP2, ACOT2, SEC23A, TRUB1, COL26A1, GSTM1, HOXC13, BCL2L11, CCL26, TOX, OR3A3, UBE2Z, PLCB1, DHRS11, GMFB, NPR3, NUP160, ACTBL2, LCK, AGAP3, TNF, HIF1A, MACC1, CCDC8, IFT80, STARD4, SPIN2B, NREP, OTX1, SLC6A7, SLC4A9, POLL, NAIP, PCGF5, THBS2, RFTN2, LGALS1, SEC14L2, IGF2BP1, MASP2, TRIB2, CMTR2, KCNS2, GPR32, HSD17B1, CYB5R4, ZNF770, ARMCX1, ADH6, RWDD3, EEA1, ARL5A, PIM3, HDAC4, ZSWIM8, TMEM191C, FNDC3B, RAE1, KRAS, ERC1, STAT1, KRTAP8-1, POLK, ADAM7, PLAU, MAGT1, NLRC5, LAMA5, SPCS3, CTNNBIP1, ZFPM2, HBS1L, SLC35H1, MYADM, RND2, RNF11, CPS1, NUTM1, KRTAP6-3, PGLYRP1, MYBPC3, PPP3CA, ANLN, RIPOR1, COX7B, ZNF239, A1BG, IGFLR1, ATP7A, STK4, EFNA1, HELZ2, GLTP, IRX2, PCF11, KIF13B, MPP2, FOXN3, CDK9, ARFGAP3, BAZ1A, MON2, MOXD1, KRT79, TAAR2, HTR3A, RPS21, FAM111B, STT3B, MYB, FGR, NFIL3, HNRNPC, OTUD4, CCDC88A, ALG10B, SV2A, PACC1, ALCAM, TFRC, HPGD, ELL, CFAP263, MED13L, SLC35F5, IQCN, TBCD, KRT8, PDZD8, SAMSN1, PTP4A1, CXCR4, ATP13A3, STK32C, C1QTNF1, CHMP1B, TCTN2, PTDSS1, MAP2K3, RAB11FIP4, ADAMTS18, SLC7A2, ZNF618, FOXK1, EZR, ADIPOR2, TBL1XR1, ADH5, MCM8, DHRS7B, KCNK5, IZUMO4, ETS2, KLF11, PTX3, DOCK8, PLCG2, DR1, TFDP2, STAT3, ARHGDIB, RIMS4, ONECUT2, ZNF444, TAGLN2, KRT71, TAAR8, NMD3, SLC4A7, LUZP1, STC1, CERS4, MRM3, PCNX3, UXS1, TH, NHERF2, SERPINB9, TMX1, NCS1, DGKZ, HCN3, AMFR, LFNG, A2M, NDUFAF3, CHRM5, MKNK2, MYBL1, APOM, KCTD15, APOC4, APOE, WIF1, SLC11A2, GADD45G, DUOXA2, GPCPD1, ETFBKMT, TSPAN33, SPOCD1, H2AC6, DYNC2LI1, DPYD, MOSPD2, CEACAM1, PAX7, STOML1, GPR156, EIF4EBP2, ATP10D, WDFY1, HCRT, SPP1, STXBP3, IL1R1, NUFIP2, OR4C3, PCSK6, ZC3H12C, RRN3, CYP26B1, ZFTRAF1, LAMA1, GPR65, SUCLA2, EPB41L4B, OSGIN2, FRAS1, ITGB1, PCIF1, ADGRG5, KITLG, ATF6B, CENPQ, LAT, PJA1, HEYL, RPS6, GYPE, FOXO3, CPLX2, PMP22, LNPEP, SLC12A7, PHF3, ACOX1, HCRTR2, SIGLEC6, BCR, CCL13, PCED1A, NAV3, QSOX2, MMP25, GGH, GLIPR1L2, FLVCR1, ACSL4, PACSIN1, OXTR, SPIN4, BANP, SDCBP2, ITM2A, SERINC3, KRT32, SRC, FRMD6, PSMD10, JPH2, NECAP2, LBH, BAG3, PRDM13, UHMK1, PRKAR1A, ST8SIA1, GBE1, CORO1C, TCF12, DNMT3B, SDHD, PLEKHG3

Column: PROS-78-128-s002.xlsx-down_Botox_MPG_Terms_with_Genes-Gene_Symbol
Caption: Supporting Table S2  Click here for additional data file
Genes (704): HNRNPA1L2, ASH2L, UBE2L3, MYL6, SORBS1, CTSF, HK3, POLR2L, DHX9, RPL36A, LDHA, ENTPD6, ALG3, STAT2, RPL39, BAMBI, DAZAP1, CBR3, SEC22B, FTL, MT-ND3, COX4I1, EPS15, RNPS1, SYAP1, SMARCA2, TRMT5, KPNB1, IDH2, IFNG, BNIP3, BBS5, KIF27, TRAM1, ESYT1, B2M, DHRS7, RHEB, PLEKHH2, TTC29, RPL29, TST, ZNF708, PIP4K2C, MAGT1, NUCB1, PHLDA2, GLO1, FOXA1, MYC, SUMO3, BRK1, BUB3, EIF4A2, TCP1, PTDSS1, HSPE1, ERG, ELOVL5, RPS6, DERL1, SLC7A10, PDE12, FIMP1, PPIL2, GLIPR1, GPR20, UQCRB, SOX4, SRR, SRI, ZBTB43, RPS15A, FBL, NDUFA11, RPL13A, RPL13, UAP1, PRDX5, MRPS21, IER3IP1, RPS18, MTPN, CYC1, NACA2, SNRPB, POLD1, SUB1, TUBB, SMAP2, PPP6R3, NEDD9, SLC49A3, RFWD3, GOT1, SRPRB, ADRB3, NDUFAF7, HIKESHI, CLPTM1L, DCXR, B4GALT1, APMAP, G6PC3, GAPDH, CDC37L1, TIMM13, ZNF713, UQCRQ, UBE2J2, EIF4A1, PRPS2, CCT8, HNRNPK, WBP2, HEATR1, CANX, RPL26, NOLC1, LARP7, RAB28, MDK, MC1R, MT1G, PSMB5, DCAF7, PAQR4, ARL6IP5, CCDC6, AKAP13, ZC3H8, C1QBP, UBA2, ATP6V1C2, TXNIP, PSMB1, NAXD, CPTP, SEC11A, EIF3D, GDI2, PPP2R1B, CTBP1, ACTG1, CST3, EZR, IMP3, ELOVL6, DSTYK, C2orf69, YWHAB, EEF1A2, PSMG2, BRCA1, ATP5F1B, TUBA1C, BRD3, MRFAP1, DYNLL1, EEF1D, AR, PRDX1, PSMA2, ZNF320, LRPAP1, TPI1, CASP8, RPL34, RPL37A, DYNLT1, IDH3A, COX6C, ZRANB1, KCNC4, H1-3, CHN1, MRPL51, IQGAP1, MYOD1, RSPH6A, NUP62, CSTB, TLCD1, RPL27, IL17RB, UBA6, RHEX, PPP1CC, PPP1R14B, SSR3, IGF2BP2, UBE2L6, HSPD1, NAP1L1, NAP1L4, CCT6A, HMGB3, PCLAF, TRA2A, EIF3E, MEA1, MACROH2A1, PLA1A, SETDB2, ENO1, PFDN2, RPL5, SOD2, SAR1A, PGK1, RPL7L1, LOXL3, ZFP41, CKS1B, CHMP5, PEBP1, SLC6A4, SPON2, SERBP1, RPS10, RFFL, PIK3R2, PDZD7, NBPF3, SMS, ZNF226, MED31, DDT, SEMA6A, EIF2AK1, AGTPBP1, C1orf56, PSMD8, GOT2, TNFRSF10A, ATP5F1E, SLC22A3, ARL8A, RPL22, BCAP31, TNPO1, MARCKSL1, RPL9, RPLP0, MTDH, RACK1, OGT, MRPS22, STX18, RPS3, SSR2, RBM25, EIF3H, NDUFS6, RNF126, HCAR3, PTPRCAP, RBMX, RCC2, B3GAT2, SNRPD2, ACAT2, USP11, ADIPOQ, EVL, SLC17A3, MTA2, SNAPC2, POLD3, RSL24D1, RAC1, PPIAL4A, RERE, YWHAE, VDAC1, RPL24, EIF3L, EIF4H, PPIL1, MT-CO3, CRIPT, SHKBP1, OSTM1, PBX1, SNRPF, PPIB, PAK2, YTHDC1, PAICS, RBM3, SPRN, HSP90AA1, MRPS35, HNRNPC, PNP, RRS1, ERRFI1, CD99, SIPA1L3, RAB40C, CFL1, LETM2, SPG21, DHX15, NSA2, IRAK1, SLC27A1, H3C7, PUSL1, PIGY, CDT1, CDK2AP1, SLC12A2, ERP29, ATPSCKMT, CBX3, COX8A, HDAC2, TULP4, ZNF664, MRPL11, RPS27A, MRPS18C, VEGFB, PSPH, MRPL46, UGCG, TOMM5, APBA2, UQCRH, SLC25A6, ST13, PDCD4, CORT, APC2, TAF6, YTHDF2, RNF5, DPH1, NDUFAB1, NME1, EZH2, BTG3, BTF3, CCT5, GGA2, NOX1, EEF1B2, MAP3K6, TRMT112, EME1, SCAND1, KLF4, RPS14, UTRN, CNN2, HNRNPA1, CSNK1A1, NME4, ANAPC11, PLCH2, PRICKLE4, CDK1, HINT1, LSMEM2, NCOR2, DNAJC24, CDC42, ABRAXAS1, SLIRP, ANXA7, YPEL1, PXMP2, PLPP5, VPS35, ATF4, LYPLA1, ZACN, TEFM, CEBPZ, MSMO1, RBM8A, ISOC2, ELP3, AMN, MRPL33, STX1A, COMMD6, ATP6V0E1, SPOCK1, INSR, HNRNPDL, NPIPB15, RPS4X, ABAT, GET1, COG6, GLUL, CMBL, RPS26, RPL4, NPNT, UBB, ERGIC1, PCNA, DIMT1, SFPQ, HK1, TAOK2, SCFD1, PTGES3, ANP32B, LSM14A, TAPBP, KLF6, SERPINB6, ATP5MF, SLC35E4, ADIRF, RPL21, RPS27, CABP1, SMG1, TUBB2B, SDCBP, MIF, ATXN10, AP3S1, RPS3A, GABARAPL2, HDLBP, POLR2K, AKR1A1, TFIP11, RPS13, TIMM50, RPL28, CD9, SIVA1, MLLT3, COX5A, CDC42SE1, EIF2S3, DNAJC11, SRSF6, DPP3, MRPS11, EXOC3L1, ATP5ME, MDH2, CUL4B, TMED10, KDELR2, ALG1, PTMA, GRHL2, ODC1, HMGN1, RPL6, PSMA7, STK24, HDDC3, RSL1D1, MT2A, UBL5, EFNA2, NOP56, TNFAIP1, RPS5, RPL12, PDK2, EIF2S2, PPM1A, GSDMD, RPL37, PABPC3, CDH1, KDSR, YBX1, RAD23B, CHIC2, RPLP2, LAMB1, CDK4, SLC25A39, MASP1, PRELID3B, UBA52, CHD9, SAYSD1, SET, SSTR4, TUFT1, HSF1, SLC52A3, COXFA4, DYNLRB1, EIF4B, NHP2, TPD52L1, SUMO1, MT1X, SRP9, RPL15, BTBD2, CAMKK2, PSMA4, SCD, DIDO1, POLR2J2, NUDCD2, BEX3, NONO, VDAC2, ZNF229, GABRD, H3-3B, RTN3, REST, SOX1, MYO5B, PFN1, PHC1, CCNB3, RPL7, MPC2, PRDX3, EIF3F, MRPL20, PABPC1, SLC35F2, LSM4, CAPNS2, ELL3, SOX5, RPS7, CHCHD2, TRIM59, POLR2I, SMPX, CRYBG3, TMBIM4, LRRC59, ACSM3, TXN, RILPL1, CCNI, DNAH17, BTG2, TRIB1, HSPA8, SLC7A6, SKP1, TNFRSF25, APP, RPS20, KCNK6, AEN, XRCC5, SSU72, ULBP3, SLC25A5, MT-ND4, STT3A, CD164, ZNF587, MAPRE1, SOD1, GORASP2, DNAJC21, HSBP1, RPS25, FBLN1, LRRC37B, RNF130, C11orf58, H2AZ1, CEBPA, LMTK1, ZNF532, SUMO2, YBX3, NCKAP1, EIF3B, WDR59, RPL18A, RPS24, GRIPAP1, HMGN2, NFKB1, TSC22D1, MRPS26, TMPO, ABHD2, RPL41, ABHD1, CDC23, RPL10, NEIL2, FOXM1, LDHB, RPS29, ASB6, DNAJB11, TMEM123, BANF1, OLA1, APLP2, TXNRD1, RPL35, RPS23, NDRG1, PCBD1, RPSA, YWHAZ, NACA, SERINC1, SEL1L, RPLP1, NGRN, MT1E, PAN3, CLDND1, SLC25A3, UGP2, PTBP1, TBCA, HMGB2, TOMM7, PYROXD1, SSB, GOSR1, MIS18A, RECQL, EIF3A, GPRC5C, SF3B2, TCEA3, HSP90AB1, SNRPE, THRAP3, NUCKS1, MAFF, BGLAP, HNRNPH1, PDLIM1, PSMB7, KHDRBS1, TRAPPC9, SRSF9, RHOBTB3, COTL1, RAN, TNRC6B, COX7C, PRAC1, TMEM245, ALKBH7, HSPA9, ERP44, MAS1L, ACBD3, ARPC3, TPT1, RPL36AL, RPS8, HNRNPA2B1, RAX2, PSMA5, ATP5PB, NDUFB2, ATP5F1A, PHPT1, AP1G1, MATR3, TUBA1B, MT-ATP6, PPIA, OAZ1, ADM2, STAP2, MRPL36, MT1H, RPN2, OGG1, JTB, CNN3, HRH3, SLC2A8, PRPF8, RPS2, SLC35E2B, BOLA3, PGRMC2, CALR, DMAC1, H3-4, ATP5MG, NUDC, MACO1, SLC2A4RG, RCHY1, SESTD1, CDK5RAP3
